Source: Rummagene, which extracts columns of genes from supplementary tables. Genes are given as human symbols even where the study used another organism, and not in the table's order.

Genes (10): TP53 NBN MRE11 XRCC5 MID1 CHEK1 XRCC6 LIG4 ATM RAD51
Column: cancers-15-04972.nxml--Endpoint
Caption: parameters revealed an association between 14 SNPs in 10 genes and the studied endpoints (**Table 2**)  The associations between SNPs and the studied endpoints in the multivariate analysis (only SNPs with p ≤ 0.05 are shown)Events/nOSLIG4MRE11XRCC5RAD51CHEK1LRFSTP53ATMPRKDCMFSNBNXRCC6

Paper: PMC10605140
